Paper: PMC9043551
Gene lists read by software from the paper's tables and supplementary files (Rummagene). Names were converted to human gene symbols, whatever the organism studied; row order is not kept.

Column: Table_1.docx-0-Unnamed_0
Caption: review, other DEGs have been extensively studied in tumors or other types of diseases (**Supplementary Table 1**)  Click here for additional data file
Genes (16): KIRREL1, FMN1, HTR2B, RAB2A, CELF2, FABP5, PTP4A3, IGFBP2, NQO1, PALMD, WARS1, DTWD1, ROBO1, EMP3, PDLIM1, CNTN3
